Gene lists read by software from the paper's tables and supplementary files (Rummagene). Names were converted to human gene symbols, whatever the organism studied; row order is not kept.

Genes (10): DYRK1B, JAK1, PRKG1, MAPK7, MET, JAK2, PTK2, ROCK1, PKD2, ROCK2
Column: 2044-5040-1-29.nxml--Kinase
Caption: many other kinases that have been implicated in controlling some aspect of myogenesis (Table **1**)  Other protein kinases implicated in myogenesisc-MetcJAK1p38γROCK1c-AblCaMK1/4DYRK1BMAPK7dJAK2PKCζPKD2cGK1FAKPKCθROCK2

Paper: PMC3180440
